Paper: PMC9831607
Gene lists read by software from the paper's tables and supplementary files (Rummagene). Names were converted to human gene symbols, whatever the organism studied; row order is not kept.

Column: elife-73862-supp4.docx-1-Compound
Caption: X-ray crystal structure of hTS (PDB: 1HVY). A final set of 26 molecules (B1-B26, **Supplementary file 4A**)  Compounds FRET and inhibition data
Genes (8): C12orf57, C2, C3, C4A, C5, C6, C7, C9

Column: elife-73862-supp6.docx-1-Compounds
Caption: as equally active against both PDAC2 and PDAC5 cells. Both were sensitive to 5-FU (**Supplementary file 6A**)  Cancer cell growth inhibition and pharmacokinetic
Genes (10): ACKR2, ARHGEF15, C2, C3, C4A, C5, CENPX, MAB21L3, UBA7, USE1
